Paper: PMC4281260
Gene lists read by software from the paper's tables and supplementary files (Rummagene). Names were converted to human gene symbols, whatever the organism studied; row order is not kept.

Column: v1.xml-Table_2-Unnamed_1
Genes (8): EPM2A, SACS, NHLRC1, PRNP, NEU1, CLN6, AFG3L2, SCN1A
